Gene lists read by software from the paper's tables and supplementary files (Rummagene). Names were converted to human gene symbols, whatever the organism studied; row order is not kept.

Genes (5): PRB3 GPANK1 BAG6 CLIC1 C6orf47
Column: EVA-17-e70062.nxml-TABLE_1-a; EVA-17-e70062-s001.docx-2-Metapopulations_defined_with_non-significant_FST

Paper: PMC11667679
